Paper: PMC11266680
Gene lists read by software from the paper's tables and supplementary files (Rummagene). Names were converted to human gene symbols, whatever the organism studied; row order is not kept.

Column: 41598_2024_66082_MOESM1_ESM.xlsx-Elephant-Gene_name
Genes (178): CACFD1 CACNA1A CACNA1B CACNA1C CACNA1D CACNA1E CACNA1F CACNA1G CACNA1H CACNA1I CACNA1S CACNG1 CACNG5 CACNG6 CATSPER1 CATSPER2 CATSPER3 CATSPER4 CATSPERB CLCC1 CLCN1 CLCN2 CLCN3 CLCN4 CLCN5 CLCN6 CLCN7 CNGA1 CNGA2 CNGA3 CNGA4 CNGB1 CNGB3 GABRB1 GABRB2 GLRA1 GLRA2 GLRA3 GRIA1 GRIA2 GRIA3 GRIA4 HCN2 HCN4 HTR3A HVCN1 ITPR1 ITPR2 ITPR3 KCNA1 KCNA2 KCNA3 KCNA4 KCNA5 KCNB1 KCNC1 KCNC2 KCNC4 KCND1 KCND2 KCND3 KCNF1 KCNG1 KCNG2 KCNG3 KCNG4 KCNH2 KCNH3 KCNH4 KCNH5 KCNH6 KCNH7 KCNH8 KCNJ1 KCNJ10 KCNJ11 KCNJ12 KCNJ13 KCNJ14 KCNJ15 KCNJ16 KCNJ2 KCNJ3 KCNJ4 KCNJ5 KCNJ6 KCNJ8 KCNK1 KCNK10 KCNK12 KCNK13 KCNK15 KCNK16 KCNK17 KCNK2 KCNK3 KCNK4 KCNK5 KCNK6 KCNK7 KCNK9 KCNMA1 KCNMB1 KCNMB2 KCNMB3 KCNMB4 KCNN1 KCNN2 KCNN3 KCNN4 KCNQ1 KCNQ2 KCNQ3 KCNQ4 KCNS1 KCNS3 KCNT1 KCNT2 KCNU1 KCNV1 KCNV2 MCOLN1 MCOLN2 MCOLN3 NALCN P2RX1 P2RX5 PIEZO1 PIEZO2 PKD1 PKD1L1 PKD1L2 PKD1L3 PKD2 PKD2L1 PKD2L2 PKDREJ RYR1 RYR2 RYR3 SCN10A SCN1A SCN2A SCN3A SCN4A SCN7A SCN8A SCN9A SLC9C1 SLC9C2 TMC1 TMC2 TMC3 TMC4 TMC5 TMC6 TMC7 TMEM37 TPCN1 TPCN2 TRPA1 TRPC3 TRPC4 TRPC5 TRPC6 TRPC7 TRPM1 TRPM2 TRPM3 TRPM4 TRPM5 TRPM7 TRPM8 TRPV1 TRPV3 TRPV4 TRPV6 ZACN

Column: 41598_2024_66082_MOESM1_ESM.xlsx-Human-Gene_name
Genes (204): ASIC5 CACFD1 CACNA1A CACNA1B CACNA1C CACNA1D CACNA1E CACNA1F CACNA1G CACNA1H CACNA1I CACNA1S CACNG1 CACNG5 CACNG6 CATSPER1 CATSPER2 CATSPER3 CATSPER4 CATSPERB CHRNA7 CLCC1 CLCN1 CLCN2 CLCN3 CLCN4 CLCN5 CLCN6 CLCN7 CLCNKA CLCNKB CLDND1 CNGA1 CNGA2 CNGA3 CNGA4 CNGB3 GABRB1 GABRB2 GABRB3 GABRQ GLRA1 GLRA2 GLRA3 HCN1 HCN2 HCN4 HTR3A HVCN1 ITPR1 ITPR2 ITPR3 KCNA1 KCNA10 KCNA2 KCNA3 KCNA4 KCNA5 KCNA6 KCNA7 KCNB1 KCNB2 KCNC1 KCNC2 KCNC3 KCNC4 KCND1 KCND2 KCND3 KCNF1 KCNG1 KCNG2 KCNG3 KCNG4 KCNH1 KCNH2 KCNH3 KCNH4 KCNH5 KCNH6 KCNH7 KCNH8 KCNJ1 KCNJ10 KCNJ11 KCNJ12 KCNJ13 KCNJ14 KCNJ15 KCNJ16 KCNJ18 KCNJ2 KCNJ3 KCNJ4 KCNJ5 KCNJ6 KCNJ8 KCNJ9 KCNK1 KCNK10 KCNK12 KCNK13 KCNK15 KCNK16 KCNK17 KCNK18 KCNK2 KCNK3 KCNK4 KCNK5 KCNK6 KCNK7 KCNK9 KCNMA1 KCNMB1 KCNMB2 KCNMB3 KCNMB4 KCNN1 KCNN2 KCNN3 KCNN4 KCNQ1 KCNQ2 KCNQ3 KCNQ4 KCNQ5 KCNS1 KCNS2 KCNS3 KCNT1 KCNT2 KCNU1 KCNV1 KCNV2 MCOLN1 MCOLN2 MCOLN3 NALCN P2RX1 P2RX3 PIEZO1 PIEZO2 PKD1 PKD1L1 PKD1L2 PKD1L3 PKD2 PKD2L1 PKD2L2 PKDREJ RYR1 RYR2 RYR3 SCN10A SCN11A SCN1A SCN2A SCN3A SCN4A SCN5A SCN7A SCN8A SCN9A SCNN1G SLC9C1 SLC9C2 TMC1 TMC2 TMC3 TMC4 TMC5 TMC6 TMC7 TMC8 TMEM114 TMEM178A TMEM178B TMEM182 TMEM235 TMEM266 TMEM37 TPCN1 TPCN2 TRPA1 TRPC3 TRPC4 TRPC5 TRPC6 TRPC7 TRPM1 TRPM2 TRPM3 TRPM4 TRPM5 TRPM6 TRPM7 TRPM8 TRPV1 TRPV3 TRPV4 TRPV5 TRPV6 ZACN

Column: 41598_2024_66082_MOESM1_ESM.xlsx-Microbat-Gene_name
Genes (171): ASIC5 CACFD1 CACNA1A CACNA1B CACNA1C CACNA1D CACNA1F CACNA1G CACNA1H CACNA1I CACNG1 CATSPER1 CATSPER2 CATSPER3 CATSPER4 CLCC1 CLCN1 CLCN2 CLCN3 CLCN4 CLCN5 CLCN6 CLCN7 CLCNKA CNGA1 CNGA2 CNGA3 CNGA4 CNGB1 CNNM2 CNNM4 GABRA5 GABRQ GLRA1 GLRA2 GLRA3 GRIA3 GRIA4 HCN1 HCN2 HCN4 HTR3A HVCN1 ITPR1 ITPR2 ITPR3 KCNA1 KCNA10 KCNA2 KCNA4 KCNA5 KCNA6 KCNB1 KCNB2 KCNC1 KCNC2 KCNC4 KCND1 KCND2 KCND3 KCNG1 KCNG2 KCNG4 KCNH1 KCNH2 KCNH3 KCNH4 KCNH5 KCNH6 KCNH7 KCNH8 KCNJ1 KCNJ10 KCNJ11 KCNJ13 KCNJ14 KCNJ15 KCNJ16 KCNJ2 KCNJ3 KCNJ4 KCNJ5 KCNJ6 KCNJ8 KCNJ9 KCNK1 KCNK10 KCNK12 KCNK13 KCNK15 KCNK16 KCNK18 KCNK2 KCNK3 KCNK4 KCNK5 KCNK6 KCNK7 KCNMA1 KCNMB1 KCNMB2 KCNMB3 KCNMB4 KCNN1 KCNN2 KCNN3 KCNN4 KCNQ1 KCNQ2 KCNQ3 KCNQ4 KCNQ5 KCNS1 KCNS2 KCNS3 KCNT2 KCNU1 KCNV1 KCNV2 MCOLN1 MCOLN2 MCOLN3 NALCN P2RX1 PIEZO1 PIEZO2 PKD1 PKD1L1 PKD1L2 PKD2 PKD2L1 PKD2L2 PKDREJ RYR1 RYR3 SCN10A SCN11A SCN1A SCN2A SCN3A SCN4A SCN7A SCN8A SCN9A SLC12A6 SLC9C1 SLC9C2 TMC1 TMC2 TMC5 TMC7 TMC8 TMEM37 TPCN1 TPCN2 TRPA1 TRPC3 TRPC4 TRPC5 TRPC7 TRPM1 TRPM2 TRPM3 TRPM6 TRPM7 TRPM8 TRPV1 TRPV3 TRPV4 TRPV5 ZACN

Column: 41598_2024_66082_MOESM1_ESM.xlsx-Horse-Gene_name
Genes (195): ASIC5 CACFD1 CACNA1A CACNA1B CACNA1C CACNA1D CACNA1E CACNA1F CACNA1G CACNA1H CACNA1I CACNA1S CACNG1 CACNG5 CACNG6 CATSPER1 CATSPER2 CATSPER3 CATSPER4 CHRNA7 CLCC1 CLCN1 CLCN2 CLCN3 CLCN4 CLCN5 CLCN6 CLCN7 CNGA1 CNGA2 CNGA3 CNGA4 CNGB3 CNNM2 CNNM4 GABRB1 GABRB2 GABRB3 GABRE GABRQ GJB2 GLRA1 GLRA2 GLRA3 GRIA1 GRIA3 GRIA4 HCN1 HCN2 HCN4 HTR3A HVCN1 ITPR1 ITPR2 ITPR3 KCNA10 KCNA2 KCNA3 KCNA4 KCNA5 KCNA6 KCNA7 KCNB1 KCNB2 KCNC1 KCNC2 KCNC3 KCNC4 KCND1 KCND2 KCND3 KCNF1 KCNG1 KCNG2 KCNG3 KCNG4 KCNH1 KCNH2 KCNH3 KCNH4 KCNH5 KCNH6 KCNH7 KCNH8 KCNJ1 KCNJ11 KCNJ12 KCNJ13 KCNJ14 KCNJ15 KCNJ16 KCNJ2 KCNJ3 KCNJ4 KCNJ5 KCNJ6 KCNJ8 KCNJ9 KCNK1 KCNK10 KCNK12 KCNK13 KCNK15 KCNK16 KCNK17 KCNK18 KCNK2 KCNK3 KCNK4 KCNK5 KCNK6 KCNK7 KCNK9 KCNMA1 KCNMB1 KCNMB2 KCNMB3 KCNMB4 KCNN1 KCNN2 KCNN3 KCNN4 KCNQ1 KCNQ2 KCNQ3 KCNQ4 KCNQ5 KCNS1 KCNS2 KCNS3 KCNT1 KCNT2 KCNU1 KCNV1 KCNV2 MCOLN1 MCOLN2 MCOLN3 NALCN P2RX1 PIEZO1 PIEZO2 PKD1 PKD1L1 PKD1L3 PKD2 PKD2L1 PKD2L2 PKDREJ RYR1 RYR2 RYR3 SCN10A SCN1A SCN2A SCN3A SCN4A SCN5A SCN7A SCN8A SCN9A SCNN1B SLC9C1 SLC9C2 TMC1 TMC2 TMC3 TMC4 TMC5 TMC6 TMC7 TMC8 TMEM37 TPCN1 TPCN2 TPTE2 TRPA1 TRPC3 TRPC4 TRPC5 TRPC6 TRPC7 TRPM1 TRPM2 TRPM3 TRPM4 TRPM5 TRPM6 TRPM7 TRPM8 TRPV1 TRPV3 TRPV4 TRPV6 ZACN

Column: 41598_2024_66082_MOESM1_ESM.xlsx-Dog-Gene_name
Genes (189): ASIC5 CACNA1A CACNA1B CACNA1C CACNA1D CACNA1E CACNA1F CACNA1G CACNA1H CACNA1I CACNA1S CACNG1 CACNG5 CACNG6 CACNG7 CATSPER1 CATSPER2 CATSPER3 CATSPER4 CATSPERB CHRNA7 CLCC1 CLCN1 CLCN2 CLCN3 CLCN4 CLCN5 CLCN6 CLCN7 CNGA1 CNGA2 CNGA3 CNGA4 CNGB1 CNGB3 GABRB1 GABRB3 GABRQ GLRA1 GLRA2 GLRA3 GRIA1 GRIA3 GRIA4 HCN1 HCN2 HCN4 HTR3A HVCN1 ITPR1 ITPR2 ITPR3 KCNA1 KCNA10 KCNA2 KCNA3 KCNA4 KCNA5 KCNA6 KCNA7 KCNB1 KCNB2 KCNC1 KCNC2 KCNC3 KCNC4 KCND1 KCND2 KCND3 KCNF1 KCNG1 KCNG3 KCNG4 KCNH1 KCNH2 KCNH3 KCNH4 KCNH5 KCNH6 KCNH7 KCNH8 KCNJ1 KCNJ10 KCNJ11 KCNJ12 KCNJ13 KCNJ14 KCNJ15 KCNJ16 KCNJ2 KCNJ3 KCNJ6 KCNJ8 KCNJ9 KCNK1 KCNK10 KCNK12 KCNK13 KCNK15 KCNK16 KCNK17 KCNK18 KCNK3 KCNK4 KCNK5 KCNK6 KCNK7 KCNK9 KCNMA1 KCNMB1 KCNMB2 KCNMB3 KCNMB4 KCNN1 KCNN2 KCNN3 KCNN4 KCNQ1 KCNQ2 KCNQ3 KCNQ4 KCNQ5 KCNS1 KCNS2 KCNS3 KCNT1 KCNT2 KCNU1 KCNV1 KCNV2 MCOLN1 MCOLN2 MCOLN3 NALCN P2RX1 P2RX5 PIEZO1 PIEZO2 PKD1L1 PKD1L3 PKD2 PKD2L1 PKD2L2 PKDREJ RYR2 RYR3 SCN10A SCN11A SCN1A SCN2A SCN3A SCN4A SCN5A SCN7A SCN8A SCN9A SCNN1D SLC9C1 SLC9C2 TMC1 TMC2 TMC3 TMC4 TMC5 TMC6 TMC7 TMC8 TPCN1 TPCN2 TRPA1 TRPC3 TRPC4 TRPC5 TRPC7 TRPM1 TRPM2 TRPM3 TRPM4 TRPM5 TRPM6 TRPM7 TRPM8 TRPV1 TRPV3 TRPV4 TRPV5 TRPV6 TSLIG3C ZACN

Column: 41598_2024_66082_MOESM1_ESM.xlsx-Pig-Gene_name
Genes (184): ASIC5 CACFD1 CACNA1B CACNA1C CACNA1D CACNA1E CACNA1F CACNA1G CACNA1H CACNA1I CACNA1S CACNG1 CACNG6 CATSPER1 CATSPER2 CATSPER3 CATSPER4 CATSPERG CHRNA7 CLCC1 CLCN1 CLCN2 CLCN3 CLCN4 CLCN5 CLCN6 CLCN7 CLCNKA CNGA1 CNGA2 CNGA3 CNGA4 CNGB3 CNNM2 CNNM4 GABRB1 GABRB2 GABRB3 GABRQ GABRR3 GLRA1 GLRA2 GLRA3 GRIA1 GRIA3 GRIA4 HCN1 HCN2 HCN4 HTR3A HVCN1 ITPR1 ITPR2 ITPR3 KCNA1 KCNA10 KCNA2 KCNA3 KCNA4 KCNA7 KCNB1 KCNB2 KCNC1 KCNC2 KCNC3 KCNC4 KCND1 KCND2 KCND3 KCNF1 KCNG1 KCNG2 KCNG3 KCNG4 KCNH1 KCNH2 KCNH3 KCNH4 KCNH5 KCNH6 KCNH7 KCNH8 KCNJ1 KCNJ10 KCNJ11 KCNJ13 KCNJ14 KCNJ15 KCNJ16 KCNJ2 KCNJ3 KCNJ4 KCNJ5 KCNJ6 KCNJ8 KCNJ9 KCNK1 KCNK10 KCNK12 KCNK13 KCNK15 KCNK16 KCNK17 KCNK2 KCNK3 KCNK4 KCNK5 KCNK6 KCNK7 KCNK9 KCNMA1 KCNMB1 KCNMB2 KCNMB3 KCNMB4 KCNN1 KCNN2 KCNN3 KCNN4 KCNQ1 KCNQ2 KCNQ3 KCNQ4 KCNQ5 KCNS1 KCNS2 KCNS3 KCNT1 KCNT2 KCNU1 KCNV1 KCNV2 MCOLN1 MCOLN2 MCOLN3 NALCN PIEZO1 PIEZO2 PKD1 PKD2 PKD2L1 PKD2L2 RYR2 RYR3 SCN10A SCN11A SCN1A SCN2A SCN3A SCN4A SCN5A SCN7A SCN8A SCN9A SLC9C1 SLC9C2 TMC1 TMC2 TMC3 TMC4 TMC5 TMC6 TMC7 TMC8 TMEM37 TMEM42 TPCN1 TRPA1 TRPC3 TRPC4 TRPC5 TRPC7 TRPM1 TRPM2 TRPM3 TRPM4 TRPM6 TRPM7 TRPM8 TRPV1 TRPV3 TRPV4 TRPV5 ZACN

Column: 41598_2024_66082_MOESM1_ESM.xlsx-Cow-Gene_name
Genes (185): ASIC5 CACFD1 CACNA1A CACNA1B CACNA1C CACNA1D CACNA1E CACNA1F CACNA1G CACNA1H CACNA1I CACNA1S CACNG1 CACNG6 CATSPER1 CATSPER2 CATSPER3 CATSPER4 CHRNA7 CLCC1 CLCN1 CLCN2 CLCN3 CLCN4 CLCN5 CLCN6 CLCN7 CNGA1 CNGA2 CNGA3 CNGA4 CNGB1 CNNM2 CNNM4 GABRB1 GABRB3 GABRQ GLRA1 GLRA2 GLRA3 GRIA1 GRIA3 HCN1 HCN4 HTR3A HVCN1 ITPR1 ITPR2 ITPR3 KCNA1 KCNA10 KCNA2 KCNA3 KCNA4 KCNA5 KCNA6 KCNA7 KCNB1 KCNB2 KCNC1 KCNC2 KCNC3 KCNC4 KCND1 KCND2 KCND3 KCNF1 KCNG1 KCNG2 KCNG3 KCNG4 KCNH1 KCNH2 KCNH3 KCNH4 KCNH5 KCNH6 KCNH7 KCNH8 KCNJ1 KCNJ10 KCNJ11 KCNJ12 KCNJ13 KCNJ14 KCNJ15 KCNJ16 KCNJ2 KCNJ3 KCNJ4 KCNJ5 KCNJ6 KCNJ8 KCNJ9 KCNK1 KCNK10 KCNK12 KCNK13 KCNK15 KCNK16 KCNK17 KCNK18 KCNK2 KCNK3 KCNK4 KCNK5 KCNK6 KCNK7 KCNK9 KCNMA1 KCNMB1 KCNMB2 KCNMB3 KCNMB4 KCNN1 KCNN2 KCNN3 KCNN4 KCNQ1 KCNQ2 KCNQ3 KCNQ4 KCNQ5 KCNS1 KCNS2 KCNT1 KCNT2 KCNU1 KCNV1 KCNV2 MCOLN1 MCOLN2 MCOLN3 NALCN P2RX2 PIEZO1 PIEZO2 PKD1L2 PKD1L3 PKD2 PKD2L1 PKD2L2 PKDREJ RYR1 RYR2 SCN10A SCN11A SCN1A SCN2A SCN3A SCN4A SCN5A SCN7A SCN8A SCN9A SLC9C1 TMC1 TMC2 TMC3 TMC4 TMC5 TMC6 TMC7 TMC8 TMEM37 TPCN1 TPCN2 TRPA1 TRPC3 TRPC4 TRPC5 TRPC6 TRPC7 TRPM2 TRPM3 TRPM4 TRPM5 TRPM7 TRPM8 TRPV1 TRPV3 TRPV4 TRPV5 TRPV6 ZACN

Column: 41598_2024_66082_MOESM1_ESM.xlsx-Hippopotamus-Gene_name
Genes (193): ASIC5 CACFD1 CACNA1A CACNA1B CACNA1C CACNA1D CACNA1E CACNA1F CACNA1G CACNA1H CACNA1I CACNA1S CACNG1 CACNG5 CACNG6 CATSPER1 CATSPER2 CATSPER3 CATSPER4 CHRNA7 CLCC1 CLCN1 CLCN2 CLCN3 CLCN4 CLCN5 CLCN6 CLCN7 CLCNKA CLDN34 CLDND1 CNGA1 CNGA2 CNGA3 CNGA4 CNGB1 CNGB3 CNNM2 CNNM4 GABRB1 GABRB2 GABRQ GLRA1 GLRA2 GRIA1 GRIA2 GRIA3 GRIA4 GRIN3A HCN1 HCN2 HCN4 HTR3A HVCN1 ITPR1 ITPR2 ITPR3 KCNA1 KCNA10 KCNA2 KCNA3 KCNA4 KCNA5 KCNA6 KCNA7 KCNB1 KCNB2 KCNC1 KCNC2 KCNC3 KCNC4 KCND1 KCND2 KCND3 KCNF1 KCNG1 KCNG2 KCNG3 KCNG4 KCNH1 KCNH2 KCNH3 KCNH4 KCNH5 KCNH6 KCNH7 KCNH8 KCNJ1 KCNJ11 KCNJ12 KCNJ13 KCNJ14 KCNJ15 KCNJ16 KCNJ2 KCNJ3 KCNJ4 KCNJ5 KCNJ6 KCNJ8 KCNK1 KCNK10 KCNK12 KCNK13 KCNK15 KCNK16 KCNK17 KCNK18 KCNK2 KCNK3 KCNK4 KCNK5 KCNK6 KCNK7 KCNK9 KCNMA1 KCNMB1 KCNMB2 KCNMB4 KCNN1 KCNN2 KCNN3 KCNN4 KCNQ1 KCNQ2 KCNQ3 KCNQ4 KCNQ5 KCNS1 KCNS2 KCNS3 KCNT1 KCNT2 KCNU1 KCNV1 KCNV2 MCOLN1 MCOLN2 MCOLN3 NALCN P2RX2 PIEZO1 PIEZO2 PKD1 PKD1L3 PKD2 PKD2L1 PKD2L2 PKDREJ RYR1 RYR2 RYR3 SCN10A SCN11A SCN4A SCN5A SCN7A SCN8A SCN9A SLC13A4 SLC9C1 SLC9C2 TMC1 TMC2 TMC3 TMC4 TMC5 TMC6 TMC7 TMC8 TMEM37 TPCN1 TPCN2 TRPA1 TRPC3 TRPC4 TRPC5 TRPC6 TRPC7 TRPM1 TRPM2 TRPM3 TRPM4 TRPM5 TRPM6 TRPM7 TRPM8 TRPV1 TRPV3 TRPV4 TRPV5 TRPV6 ZACN

Column: 41598_2024_66082_MOESM1_ESM.xlsx-Common_Minke_Whale-Gene_name
Genes (188): CACNA1A CACNA1B CACNA1C CACNA1D CACNA1E CACNA1F CACNA1G CACNA1H CACNA1I CACNA1S CACNG1 CACNG5 CACNG6 CATSPER1 CATSPER2 CATSPER3 CATSPER4 CATSPERB CHRNA7 CLCC1 CLCN1 CLCN2 CLCN3 CLCN4 CLCN5 CLCN6 CLCN7 CLCNKA CNGA1 CNGA2 CNGA3 CNGA4 CNGB1 CNNM2 GABRB1 GABRB2 GABRB3 GABRQ GLRA1 GLRA2 GLRA3 GRIA1 GRIA2 GRIA4 HCN2 HCN4 HTR3A HVCN1 ITPR1 ITPR2 ITPR3 KCNA1 KCNA10 KCNA2 KCNA3 KCNA4 KCNA5 KCNA6 KCNA7 KCNB1 KCNB2 KCNC1 KCNC2 KCNC3 KCNC4 KCND1 KCND2 KCND3 KCNF1 KCNG1 KCNG3 KCNG4 KCNH1 KCNH2 KCNH3 KCNH5 KCNH6 KCNH7 KCNH8 KCNJ1 KCNJ10 KCNJ11 KCNJ12 KCNJ13 KCNJ14 KCNJ15 KCNJ16 KCNJ2 KCNJ3 KCNJ4 KCNJ5 KCNJ6 KCNJ8 KCNJ9 KCNK1 KCNK10 KCNK12 KCNK15 KCNK16 KCNK17 KCNK18 KCNK2 KCNK3 KCNK4 KCNK5 KCNK6 KCNK7 KCNK9 KCNMA1 KCNMB1 KCNMB2 KCNMB4 KCNN1 KCNN2 KCNN3 KCNN4 KCNQ1 KCNQ2 KCNQ3 KCNQ4 KCNQ5 KCNS1 KCNS2 KCNS3 KCNT1 KCNT2 KCNU1 KCNV1 KCNV2 MCOLN1 MCOLN2 MCOLN3 NALCN P2RX1 P2RX4 PIEZO1 PIEZO2 PKD1 PKD1L2 PKD1L3 PKD2 PKD2L1 PKD2L2 PKDREJ RYR1 RYR2 RYR3 SCN10A SCN11A SCN3A SCN4A SCN5A SCN7A SCN8A SCN9A SLC9C1 SLC9C2 TMC1 TMC2 TMC3 TMC4 TMC5 TMC6 TMC7 TMC8 TMEM37 TMTC3 TPCN1 TPCN2 TRPA1 TRPC3 TRPC4 TRPC6 TRPC7 TRPM1 TRPM2 TRPM3 TRPM4 TRPM5 TRPM6 TRPM7 TRPM8 TRPV1 TRPV3 TRPV4 TRPV5 TRPV6 ZACN

Column: 41598_2024_66082_MOESM1_ESM.xlsx-Blue_Whale-Gene_name
Genes (185): ADGRD1 CACFD1 CACNA1A CACNA1B CACNA1C CACNA1D CACNA1E CACNA1F CACNA1G CACNA1H CACNA1I CACNA1S CACNG1 CACNG5 CACNG6 CATSPER1 CATSPER2 CATSPER3 CATSPER4 CATSPERG CHRNA7 CLCC1 CLCN1 CLCN2 CLCN3 CLCN4 CLCN5 CLCN6 CLCN7 CLCNKA CNGA1 CNGA2 CNGA3 CNGA4 CNGB3 CNNM2 GABRB1 GABRB3 GABRQ GLRA1 GLRA2 GLRA3 GRIA1 GRIA3 HCN1 HCN2 HCN4 HTR1B HTR3A HVCN1 ITPR1 ITPR2 ITPR3 KCNA1 KCNA10 KCNA2 KCNA3 KCNA5 KCNA6 KCNA7 KCNB1 KCNB2 KCNC1 KCNC2 KCNC3 KCNC4 KCND1 KCND2 KCND3 KCNF1 KCNG1 KCNG2 KCNH1 KCNH2 KCNH3 KCNH4 KCNH5 KCNH6 KCNH7 KCNH8 KCNJ1 KCNJ10 KCNJ11 KCNJ13 KCNJ14 KCNJ15 KCNJ16 KCNJ2 KCNJ3 KCNJ4 KCNJ5 KCNJ6 KCNJ8 KCNJ9 KCNK1 KCNK10 KCNK12 KCNK13 KCNK15 KCNK16 KCNK17 KCNK18 KCNK2 KCNK3 KCNK4 KCNK5 KCNK6 KCNK7 KCNK9 KCNMA1 KCNMB1 KCNMB2 KCNMB4 KCNN1 KCNN2 KCNN3 KCNN4 KCNQ1 KCNQ2 KCNQ3 KCNQ4 KCNQ5 KCNS1 KCNS2 KCNS3 KCNT1 KCNT2 KCNU1 KCNV1 KCNV2 MCOLN1 MCOLN2 MCOLN3 NALCN P2RX1 P2RX2 P2RX4 PIEZO2 PKD2 PKD2L2 PKDREJ RYR1 RYR2 RYR3 SCN10A SCN11A SCN1A SCN2A SCN3A SCN4A SCN5A SCN7A SCN8A SCN9A SLC9C1 SLC9C2 TMC1 TMC2 TMC3 TMC4 TMC5 TMC6 TMC7 TMC8 TMEM37 TPCN1 TPCN2 TRPA1 TRPC3 TRPC4 TRPC5 TRPC6 TRPC7 TRPM1 TRPM2 TRPM3 TRPM4 TRPM6 TRPM7 TRPM8 TRPV1 TRPV3 TRPV4 TRPV5 TRPV6

Column: 41598_2024_66082_MOESM1_ESM.xlsx-Sperm_Whale-Gene_name
Genes (180): CACFD1 CACNA1A CACNA1B CACNA1C CACNA1D CACNA1E CACNA1F CACNA1G CACNA1H CACNA1I CACNA1S CACNG1 CACNG6 CATSPER2 CATSPER3 CATSPER4 CHRNA7 CLCC1 CLCN1 CLCN2 CLCN3 CLCN4 CLCN5 CLCN6 CLCN7 CLCNKA CNGA1 CNGA3 CNGA4 CNGB1 CNGB3 CNNM2 GABRA5 GABRB1 GABRB2 GABRQ GJD4 GLRA1 GLRA2 GLRA3 GRIA1 GRIA3 GRIA4 HCN1 HCN2 HCN4 HTR3A HVCN1 ITPR2 ITPR3 KCNA1 KCNA10 KCNA2 KCNA3 KCNA4 KCNA5 KCNA6 KCNA7 KCNB1 KCNB2 KCNC1 KCNC2 KCNC3 KCNC4 KCND1 KCND3 KCNF1 KCNG1 KCNG2 KCNG3 KCNH1 KCNH2 KCNH3 KCNH4 KCNH5 KCNH6 KCNH7 KCNH8 KCNJ1 KCNJ10 KCNJ11 KCNJ12 KCNJ13 KCNJ14 KCNJ15 KCNJ16 KCNJ3 KCNJ4 KCNJ5 KCNJ6 KCNJ8 KCNJ9 KCNK1 KCNK10 KCNK12 KCNK13 KCNK15 KCNK16 KCNK17 KCNK18 KCNK2 KCNK3 KCNK4 KCNK5 KCNK6 KCNK7 KCNK9 KCNMA1 KCNMB1 KCNMB2 KCNMB4 KCNN1 KCNN2 KCNN3 KCNN4 KCNQ1 KCNQ2 KCNQ3 KCNQ4 KCNQ5 KCNS1 KCNS2 KCNS3 KCNT1 KCNT2 KCNU1 KCNV1 KCNV2 MCOLN1 MCOLN2 MCOLN3 NALCN P2RX1 P2RX2 PIEZO2 PKD1 PKD2 PKD2L2 PKDREJ RYR2 RYR3 SCN10A SCN11A SCN1A SCN2A SCN3A SCN4A SCN5A SCN7A SCN8A SCN9A SCNN1B SLC9C1 SLC9C2 TMC1 TMC2 TMC3 TMC4 TMC5 TMC6 TMC7 TMC8 TMEM114 TMEM37 TPCN1 TPCN2 TRPC3 TRPC4 TRPC5 TRPC6 TRPC7 TRPM2 TRPM3 TRPM6 TRPM7 TRPM8 TRPV1 TRPV3 TRPV4 TRPV5

Column: 41598_2024_66082_MOESM1_ESM.xlsx-Yangtze_river_dolphin-Gene_name
Genes (184): CACFD1 CACNA1A CACNA1B CACNA1C CACNA1D CACNA1E CACNA1F CACNA1G CACNA1H CACNA1I CACNA1S CACNG1 CACNG6 CATSPER1 CATSPER2 CATSPER3 CATSPER4 CLCC1 CLCN1 CLCN2 CLCN3 CLCN4 CLCN5 CLCN6 CLCN7 CLCNKA CNGA1 CNGA2 CNGA3 CNGA4 CNGB3 CNNM2 CNNM4 GABRB2 GABRB3 GABRQ GLRA1 GLRA3 GRIA1 GRIA2 GRIA3 GRIA4 HCN1 HCN2 HTR3A HVCN1 ITPR1 ITPR2 ITPR3 KCNA1 KCNA10 KCNA2 KCNA3 KCNA5 KCNA6 KCNA7 KCNB1 KCNB2 KCNC1 KCNC2 KCNC3 KCNC4 KCND1 KCNF1 KCNG1 KCNG2 KCNG3 KCNG4 KCNH1 KCNH2 KCNH3 KCNH4 KCNH5 KCNH6 KCNH7 KCNH8 KCNJ1 KCNJ10 KCNJ11 KCNJ12 KCNJ13 KCNJ14 KCNJ15 KCNJ16 KCNJ2 KCNJ3 KCNJ4 KCNJ5 KCNJ6 KCNJ8 KCNJ9 KCNK1 KCNK10 KCNK12 KCNK13 KCNK15 KCNK16 KCNK17 KCNK18 KCNK2 KCNK3 KCNK4 KCNK5 KCNK6 KCNK7 KCNK9 KCNMB1 KCNMB2 KCNMB4 KCNN1 KCNN2 KCNN3 KCNN4 KCNQ1 KCNQ2 KCNQ3 KCNQ4 KCNS1 KCNS2 KCNS3 KCNT1 KCNT2 KCNU1 KCNV1 KCNV2 MCOLN1 MCOLN2 MCOLN3 NALCN P2RX1 P2RX2 PIEZO1 PIEZO2 PKD1 PKD1L2 PKD1L3 PKD2 PKD2L1 PKD2L2 PKDREJ RYR1 RYR2 RYR3 SCN10A SCN11A SCN1A SCN2A SCN3A SCN4A SCN5A SCN7A SCN8A SCN9A SLC9C1 SLC9C2 TMC1 TMC2 TMC3 TMC4 TMC5 TMC6 TMC7 TMC8 TPCN1 TPCN2 TPTE2 TRPC3 TRPC4 TRPC5 TRPC6 TRPC7 TRPM1 TRPM2 TRPM3 TRPM4 TRPM6 TRPM7 TRPM8 TRPV1 TRPV3 TRPV4 TRPV5 TRPV6 ZACN

Column: 41598_2024_66082_MOESM1_ESM.xlsx-Bottlenose_Dolphin-Gene_name
Genes (177): CACNA1A CACNA1B CACNA1C CACNA1D CACNA1E CACNA1F CACNA1G CACNA1H CACNA1I CACNA1S CACNG1 CACNG5 CACNG6 CACNG7 CATSPER3 CATSPER4 CHRNA1 CHRNA7 CLCC1 CLCN1 CLCN2 CLCN3 CLCN4 CLCN5 CLCN6 CLCN7 CLCNKA CNGA1 CNGA2 CNGA3 CNGA4 CNGB1 CNGB3 CNNM2 GABRA5 GABRQ GABRR3 GLRA1 GLRA2 GRIA1 GRIA3 GRIA4 HCN1 HCN2 HCN4 HVCN1 ITPR1 ITPR2 ITPR3 KCNA1 KCNA10 KCNA2 KCNA4 KCNA6 KCNB1 KCNB2 KCNC1 KCNC2 KCNC3 KCNC4 KCND1 KCND2 KCND3 KCNF1 KCNG1 KCNG2 KCNG3 KCNG4 KCNH1 KCNH2 KCNH4 KCNH5 KCNH6 KCNH7 KCNH8 KCNJ10 KCNJ11 KCNJ12 KCNJ14 KCNJ15 KCNJ16 KCNJ2 KCNJ3 KCNJ5 KCNJ6 KCNJ9 KCNK1 KCNK10 KCNK12 KCNK13 KCNK16 KCNK17 KCNK18 KCNK2 KCNK3 KCNK4 KCNK5 KCNK6 KCNK7 KCNK9 KCNMA1 KCNMB1 KCNMB2 KCNMB4 KCNN1 KCNN2 KCNN3 KCNN4 KCNQ1 KCNQ2 KCNQ3 KCNQ4 KCNQ5 KCNS1 KCNS3 KCNT1 KCNT2 KCNU1 KCNV1 KCNV2 MCOLN1 MCOLN2 MCOLN3 NALCN P2RX1 P2RX4 PIEZO1 PIEZO2 PKD1 PKD1L2 PKD1L3 PKD2 PKD2L1 PKD2L2 RYR1 RYR2 RYR3 SCN10A SCN11A SCN1A SCN2A SCN3A SCN4A SCN5A SCN7A SCN8A SCN9A SLC9C1 SLC9C2 TMC1 TMC2 TMC3 TMC4 TMC5 TMC6 TMC8 TMEM37 TPCN1 TPCN2 TRPC3 TRPC4 TRPC5 TRPC7 TRPM1 TRPM2 TRPM3 TRPM4 TRPM5 TRPM6 TRPM7 TRPM8 TRPV1 TRPV3 TRPV4 TRPV5 TRPV6 ZACN

Column: 41598_2024_66082_MOESM1_ESM.xlsx-Orca-Gene_name
Genes (185): CACFD1 CACNA1A CACNA1B CACNA1C CACNA1D CACNA1E CACNA1F CACNA1G CACNA1H CACNA1I CACNA1S CACNG1 CACNG6 CACNG7 CATSPER1 CATSPER3 CATSPER4 CHRNA7 CLCC1 CLCN1 CLCN2 CLCN3 CLCN4 CLCN5 CLCN6 CLCN7 CLCNKA CNGA1 CNGA2 CNGA3 CNNM2 GABRB1 GABRB2 GABRB3 GABRQ GLRA1 GLRA2 GLRA3 GRIA1 GRIA2 GRIA3 GRIA4 HCN1 HCN2 HCN4 HTR3A HVCN1 ITPR1 ITPR2 ITPR3 KCNA1 KCNA10 KCNA2 KCNA3 KCNA4 KCNA5 KCNA6 KCNA7 KCNB1 KCNB2 KCNC1 KCNC2 KCNC3 KCNC4 KCND1 KCND2 KCND3 KCNF1 KCNG1 KCNG2 KCNG3 KCNG4 KCNH1 KCNH2 KCNH3 KCNH4 KCNH6 KCNH7 KCNH8 KCNJ1 KCNJ10 KCNJ11 KCNJ12 KCNJ13 KCNJ14 KCNJ15 KCNJ16 KCNJ2 KCNJ3 KCNJ4 KCNJ5 KCNJ6 KCNJ8 KCNJ9 KCNK1 KCNK10 KCNK12 KCNK13 KCNK15 KCNK16 KCNK17 KCNK18 KCNK2 KCNK3 KCNK4 KCNK5 KCNK6 KCNK7 KCNK9 KCNMA1 KCNMB1 KCNMB2 KCNMB4 KCNN1 KCNN2 KCNN3 KCNN4 KCNQ1 KCNQ2 KCNQ3 KCNQ4 KCNQ5 KCNS1 KCNS2 KCNS3 KCNT1 KCNT2 KCNU1 KCNV1 KCNV2 MCOLN1 MCOLN2 MCOLN3 NALCN P2RX2 P2RX4 PIEZO1 PIEZO2 PKD1 PKD1L2 PKD2 PKD2L1 PKD2L2 PKDREJ RYR1 RYR2 RYR3 SCN10A SCN11A SCN2A SCN4A SCN5A SCN7A SCN8A SCN9A SLC9C1 TMC1 TMC2 TMC3 TMC4 TMC5 TMC6 TMC7 TMC8 TMEM37 TPCN1 TPCN2 TRPC3 TRPC4 TRPC5 TRPC6 TRPC7 TRPM1 TRPM2 TRPM3 TRPM4 TRPM5 TRPM6 TRPM7 TRPM8 TRPV1 TRPV3 TRPV4 TRPV5 ZACN

Column: 41598_2024_66082_MOESM1_ESM.xlsx-Vaquita-Gene_name
Genes (178): CACFD1 CACNA1A CACNA1B CACNA1C CACNA1D CACNA1E CACNA1F CACNA1G CACNA1H CACNA1I CACNA1S CACNG1 CACNG6 CATSPER1 CATSPER2 CATSPER3 CATSPER4 CLCC1 CLCN1 CLCN2 CLCN3 CLCN4 CLCN5 CLCN6 CLCN7 CNGA1 CNGA2 CNGA3 CNGA4 CNNM2 GABRB1 GABRB2 GABRB3 GABRQ GLRA1 GLRA2 GLRA3 GRIA1 GRIA3 GRIA4 HCN1 HCN2 HCN4 HTR3A HVCN1 ITPR1 ITPR2 ITPR3 KCNA1 KCNA2 KCNA3 KCNA4 KCNA5 KCNA6 KCNA7 KCNB1 KCNB2 KCNC1 KCNC2 KCNC3 KCNC4 KCND1 KCND2 KCND3 KCNF1 KCNG1 KCNG2 KCNG3 KCNH1 KCNH2 KCNH3 KCNH4 KCNH5 KCNH6 KCNH7 KCNH8 KCNJ1 KCNJ10 KCNJ11 KCNJ13 KCNJ14 KCNJ15 KCNJ16 KCNJ2 KCNJ3 KCNJ4 KCNJ5 KCNJ6 KCNJ9 KCNK1 KCNK10 KCNK12 KCNK13 KCNK15 KCNK16 KCNK17 KCNK18 KCNK2 KCNK3 KCNK4 KCNK5 KCNK6 KCNK7 KCNK9 KCNMA1 KCNMB1 KCNMB2 KCNMB4 KCNN1 KCNN2 KCNN3 KCNN4 KCNQ1 KCNQ2 KCNQ3 KCNQ4 KCNQ5 KCNS1 KCNS2 KCNS3 KCNT1 KCNT2 KCNU1 KCNV1 KCNV2 MCOLN1 MCOLN2 MCOLN3 NALCN P2RX1 P2RX2 P2RX4 PKD2 PKD2L2 PKDREJ RYR2 RYR3 SCN10A SCN11A SCN1A SCN2A SCN3A SCN4A SCN5A SCN7A SCN8A SCN9A SCNN1B SLC9C1 SLC9C2 TMC1 TMC2 TMC3 TMC4 TMC5 TMC6 TMC7 TMC8 TMEM37 TPCN1 TPCN2 TRPC3 TRPC4 TRPC5 TRPC6 TRPC7 TRPM1 TRPM2 TRPM3 TRPM4 TRPM6 TRPM7 TRPM8 TRPV1 TRPV3 TRPV4 TRPV5 TRPV6

Column: 41598_2024_66082_MOESM1_ESM.xlsx-Narwhal-Gene_name
Genes (174): CACNA1A CACNA1B CACNA1C CACNA1D CACNA1E CACNA1F CACNA1G CACNA1H CACNA1I CACNA1S CACNG1 CACNG6 CATSPER1 CATSPER2 CATSPER3 CATSPER4 CLCC1 CLCN1 CLCN2 CLCN3 CLCN5 CLCN6 CLCN7 CNGA1 CNGA3 CNGA4 CNNM2 GABRB1 GABRB2 GABRB3 GABRQ GLRA1 GLRA2 GLRA3 GRIA1 GRIA3 GRIA4 HCN1 HCN2 HCN4 HTR3A HVCN1 ITPR1 ITPR2 ITPR3 KCNA1 KCNA10 KCNA2 KCNA3 KCNA4 KCNA5 KCNA6 KCNA7 KCNB1 KCNB2 KCNC1 KCNC2 KCNC3 KCNC4 KCND1 KCND2 KCND3 KCNF1 KCNG1 KCNG2 KCNG3 KCNH1 KCNH2 KCNH3 KCNH4 KCNH5 KCNH6 KCNH7 KCNH8 KCNJ1 KCNJ10 KCNJ11 KCNJ13 KCNJ14 KCNJ15 KCNJ16 KCNJ2 KCNJ3 KCNJ4 KCNJ5 KCNJ6 KCNJ8 KCNJ9 KCNK1 KCNK10 KCNK12 KCNK13 KCNK15 KCNK16 KCNK17 KCNK2 KCNK3 KCNK4 KCNK5 KCNK6 KCNK7 KCNK9 KCNMA1 KCNMB1 KCNMB2 KCNMB4 KCNN1 KCNN2 KCNN3 KCNN4 KCNQ1 KCNQ2 KCNQ3 KCNQ4 KCNQ5 KCNS1 KCNS2 KCNS3 KCNT1 KCNT2 KCNU1 KCNV1 KCNV2 MCOLN1 MCOLN2 MCOLN3 NALCN P2RX1 P2RX2 PKD2 PKD2L2 PKDREJ RYR1 RYR2 RYR3 SCN10A SCN11A SCN1A SCN2A SCN3A SCN4A SCN5A SCN7A SCN8A SCN9A SLC9C1 TMC1 TMC2 TMC3 TMC4 TMC5 TMC6 TMC7 TMC8 TMEM37 TPCN1 TPCN2 TRPC3 TRPC4 TRPC5 TRPC6 TRPC7 TRPM1 TRPM2 TRPM3 TRPM4 TRPM6 TRPM7 TRPM8 TRPV1 TRPV3 TRPV4 TRPV5 TRPV6

Column: 41598_2024_66082_MOESM1_ESM.xlsx-Beluga-Gene_name
Genes (179): CACFD1 CACNA1A CACNA1B CACNA1C CACNA1D CACNA1E CACNA1F CACNA1G CACNA1H CACNA1I CACNA1S CACNG1 CACNG6 CATSPER1 CATSPER2 CATSPER3 CATSPER4 CHRNA7 CLCC1 CLCN1 CLCN2 CLCN3 CLCN4 CLCN5 CLCN6 CLCN7 CLCNKA CNGA1 CNGA3 CNGA4 CNNM2 GABRB1 GABRB2 GABRB3 GABRQ GLRA1 GLRA3 GRIA1 GRIA3 GRIA4 HCN1 HCN2 HCN4 HTR3A HVCN1 ITPR1 ITPR2 ITPR3 KCNA1 KCNA10 KCNA2 KCNA3 KCNA4 KCNA5 KCNA6 KCNA7 KCNB1 KCNB2 KCNC1 KCNC2 KCNC3 KCNC4 KCND1 KCND3 KCNF1 KCNG1 KCNG2 KCNG3 KCNG4 KCNH1 KCNH2 KCNH3 KCNH4 KCNH5 KCNH6 KCNH7 KCNH8 KCNJ1 KCNJ10 KCNJ11 KCNJ12 KCNJ13 KCNJ14 KCNJ15 KCNJ16 KCNJ2 KCNJ3 KCNJ4 KCNJ5 KCNJ6 KCNJ8 KCNJ9 KCNK1 KCNK10 KCNK12 KCNK13 KCNK15 KCNK16 KCNK17 KCNK2 KCNK3 KCNK4 KCNK5 KCNK6 KCNK7 KCNK9 KCNMA1 KCNMB1 KCNMB4 KCNN1 KCNN2 KCNN3 KCNN4 KCNQ1 KCNQ2 KCNQ3 KCNQ4 KCNQ5 KCNS1 KCNS2 KCNS3 KCNT1 KCNT2 KCNU1 KCNV1 KCNV2 MCOLN1 MCOLN2 MCOLN3 NALCN P2RX1 P2RX2 PIEZO2 PKD2 PKD2L2 PKDREJ RYR1 RYR2 RYR3 SCN10A SCN11A SCN1A SCN2A SCN3A SCN4A SCN5A SCN7A SCN8A SCN9A SLC9C1 TMC1 TMC2 TMC3 TMC4 TMC5 TMC6 TMC7 TMC8 TMEM114 TMEM37 TPCN1 TPCN2 TPTE TRPC3 TRPC5 TRPC6 TRPC7 TRPM1 TRPM2 TRPM3 TRPM4 TRPM6 TRPM7 TRPM8 TRPV1 TRPV3 TRPV4 TRPV5 TRPV6
